Paper: PMC10808239 (part 5 of 8)
Gene lists read by software from the paper's tables and supplementary files (Rummagene). Names were converted to human gene symbols, whatever the organism studied; row order is not kept.

Column: 42003_2024_5790_MOESM6_ESM.xlsx-9_subclusters_Stro-Unnamed_0
Genes (1085): MORF4L2, SCIN, FTL, CD55, LOXL4, UROS, ADGRL4, LGALS9, MMP3, TLE5, MTSS1, EFNB2, ASAP2, LRP10, COL10A1, ALPL, CIB1, PLEC, GADD45G, SPHK1, ENPP1, CREB3L2, BHLHE40, A1BG, PHC2, P4HA1, COXFA4L2, P4HA2, RAMP2, GBP2, FNDC1, RNF7, LHFPL6, NFIX, DLC1, FBN1, CA2, RGS16, CCDC85B, C5orf24, IFNGR1, LAMP1, FNBP1L, FRZB, DLX5, SRPX, PSMB8, UBE2Q2, PSMB9, SRSF2, RASSF7, UNC5B, SLC25A37, AFAP1L1, GAS1, SVIP, ANGPTL2, DLL4, RPL15, COL5A2, ABI3, LMCD1, PTPRE, SEC31A, NFATC2, SSC5D, POLR2I, TMED2, JMJD1C, ETS1, SLC2A3, STC1, IGFBP5, HDAC5, COL8A2, EGFL7, CD248, SOX17, GUCY1B1, MFAP4, SDC2, TCIM, GABARAPL2, ISLR, CREB3L1, CEBPB, N4BP3, RAMP3, FN1, DNAJA1, NDFIP1, COL2A1, SMIM5, TTC28, HDAC1, ANG, SELENOW, PIM1, LAMTOR2, PAPSS2, ATP6V0E1, TRMT112, XYLT1, INSR, PCDH17, ATP5MC2, ECM2, CD9, TPI1, YWHAQ, RNF152, MTFP1, COTL1, IRX3, HEY2, ATP6V1D, ABI3BP, ERRFI1, ABL2, TLNRD1, OAT, DDX18, PRKAR1A, LXN, TGFBI, DOCK6, ANKRD37, FGFR1, CKAP4, NFIL3, C1orf56, NUDT4, SLC44A1, RNF114, HIF1A, CNN2, ISG20, VCAN, ZBTB16, INTU, GLRX5, ITGA5, CDH13, SBDS, FOXC2, PDGFA, PYURF, KDR, YWHAZ, RCN1, RGS5, FSCN1, POLR1D, OBSL1, WFDC1, THBD, PRKCH, MRPS6, GPI, ANO1, DCBLD2, SLC16A3, APLN, INSIG1, RABAC1, PLAT, CCND2, ATP1B1, PPM1F, COX5B, MMRN2, VAMP2, TRPS1, ID2, TMEM167A, ITGB2, ANXA5, FBLN7, SPTBN1, PECAM1, ZFP36L1, PARK7, BST2, LY96, COPZ1, MAGED1, CARD8, KCNJ8, SLC29A1, ODF2L, EMID1, SERBP1, SOX4, DAPK2, KMT2E, BMP8B, FLT1, STC2, UGCG, YTHDC1, SRSF3, CDC42, PLLP, MYL12A, APOE, OAZ1, C1orf122, BCAS2, FAM174C, PELO, IVNS1ABP, SLC38A5, NAPA, CLU, RSL1D1, FGFR2, TMEM98, COQ10B, PDLIM2, HLA-F, NPDC1, NR2F2, COX4I2, TIMP2, DARS1, MFAP5, OS9, MEF2A, SPPL2A, SSPN, NME4, MCRIP2, CAMK2N1, PRR13, NINJ1, RTN4, SERPINA1, FHL1, CYP1B1, TNFRSF18, TMEM176B, EDNRA, CD93, CD164, THEMIS2, YIF1A, GRB10, CTSB, BID, SPINT2, ELK3, SELENOP, A4GALT, TBC1D1, GPX8, REV3L, DOCK9, LTBP2, FSTL1, TPT1, MAP4K4, AVPI1, TGFB3, ZNF292, MCL1, DPYSL3, P3H1, PLAAT3, PABPC1, STK17A, CXCR4, SDC1, SLC2A1, PGAM1, HSPA8, NOL7, NEDD9, RPF2, CADM1, CITED2, NFKBIA, GOLM2, TIPE1, DPCD, ZFP36L2, P3H3, IFI44, FAM20C, B4GALT1, H3-3B, KANK3, EGLN3, NQO1, MYCT1, HHEX, PLAUR, ENTPD1, GLUL, CTNNB1, VWF, MYL6, AKAP12, PLN, GPM6B, PPDPF, ZHX1, PDLIM4, TGFB1I1, BACH1, MAP3K11, COPS8, IFITM5, C19orf53, COL11A1, ADAMTS9, EMCN, GIMAP1, PDGFRA, ESPN, PTPRB, P4HA3, TMEM205, KLF9, CLDN5, FKBP9, EIF1B, DPY30, CDH15, TF, TUBB2B, GARRE1, FAM3C, SPARC, RPL36AL, NOL4L, MALL, SERPINE2, GRPEL2, SCARF1, EPB41L1, SLC20A1, TBCA, GPAA1, CEMIP2, HYAL2, AK4, SLPI, DIPK2B, ADAMTS12, DRAP1, PDCD4, ERO1A, ARF6, CDKN1A, TLE4, SMDT1, DHRS7, TACC1, CPXM2, NUDT1, ERLEC1, LOXL3, SELENOM, CCNL2, RPS27L, EZR, F3, RIPOR2, HSD11B2, RAMP1, RARG, ATP1B3, JAK1, ALDOC, NAA50, ITGA6, STK38L, HSPG2, APOD, VASH1, TPD52L1, TMEM255B, SDC4, ENY2, LIMS2, SRSF5, SH2D3C, CA9, CTSL, PELI1, FRMD6, SLC38A2, SMCO4, IRX6, PDE8A, ARHGEF2, SLC40A1, BGLAP, TTC3, SNX6, SLC25A5, C1orf21, DOK5, HAPLN1, RNASE1, GNG5, FRMD8, DDIT4, HGF, GJC1, TGFBR1, GIMAP4, ESD, CIRSR, TLE1, CD34, SIRAL2, HSBP1L1, CHPF, CD44, CTNNAL1, PLAU, ITGA7, TP53I11, HEXB, LMO4, TGFA, CFH, H1-0, PPFIBP1, GNAI2, ACTN4, CFD, ADCY4, PDGFB, GBE1, SNAPC1, ASAH1, LRRC28, GSN, EVI2A, LAMB1, PPP1CB, STEAP3, BEND5, PDLIM7, NDUFS6, RCAN1, DDX5, WDFY2, CCDC59, JUP, APLP2, BRI3, FNDC4, SOX18, UTRN, FOXO3, DAP, UBE2B, FOSB, PLOD2, CHAD, FAP, S1PR1, SEC61B, SDF4, LRRFIP1, TM4SF18, HPCAL1, SPATS2L, LMAN1, LAPTM4A, HCFC1R1, ID3, SFPQ, PGM1, ICAM2, APPL1, CHMP1B, DDIT4L, LIMS1, RHBDL2, ST3GAL4, TUBB4B, HAPLN3, LSM7, LAMTOR5, COXFA4, NRP2, PALMD, DNASE1L3, GSTP1, PLP2, EIF4EBP1, SSR3, STN1, HSD17B11, TSHZ2, PDLIM5, IL3RA, MCHR1, UBE2L6, CPXM1, OAZ2, COL16A1, NGEF, TIMP1, RERG, HMGA1, HSPA5, EIF3K, ABHD2, NTAN1, TMEM14A, PNP, LDB2, ACTG1, NDUFB4, PLEKHA5, DYNLL1, CLIC3, TSC22D4, SLC25A6, ATG101, BHLHE41, P4HB, POLR2H, CNFN, GRN, PTTG1IP, STRAP, WTAP, ACVRL1, SLC3A2, EXTL2, INHBB, HECW2, BMP2, ABCC9, EPS8, HSPH1, NDUFS4, MARVELD1, CHST3, UBE2E3, SRGN, ATP2B4, CHMP4C, SQSTM1, COL14A1, PDGFD, MYO1B, LRP1, RASGRP3, SPON1, PLXDC1, GPX3, TEAD4, EGFL6, CLIC1, AKAP9, DYNC1I2, A2M, RPS19BP1, BMP4, TIE1, WDR1, LBH, CYTH1, COPS9, MMP9, NCAM1, CDH11, PLA2G2A, EMP3, CNMD, SELENOS, ADGRA2, SEC14L1, SRSF6, AK1, H1-2, PPP1R14A, HSPD1, ARHGAP42, SELENBP1, JAG1, CIMIP2B, ZFAND5, B3GNT2, LITAF, LRRC15, PTGDS, SEMA3F, IFI16, MAF, SDCBP, MT-ND2, PCDH12, PTN, PHOSPHO1, COL5A1, FHL3, OSTC, HADH, MAGI1, SSR1, RCN3, KIAA1217, MMP13, FAM107B, CMPK1, FOXP1, COL22A1, COL9A2, COL1A1, ITGA10, ITGB5, F13A1, RAB13, STEAP4, FKBP7, TAX1BP3, JAM3, PODXL, SLC14A1, PLXNA2, EIF3H, LIFR, ARPC5, CSTA, UAP1, TMOD3, PAPSS1, TUBA4A, CDK18, S100A13, CTSC, CA12, RNF181, TBCD, IRF1, ECSCR, PLIN2, TM9SF2, MEAF6, DAB2, CYB5R3, CAMTA1, EIF3I, ZNHIT1, CPEB4, TNFRSF14, SH3BGRL, CDK4, ANKRD28, FDX1, ID4, CTSD, ATP6AP2, SNX4, FZD1, CSRP1, SLK, MIDEAS, NFIB, LYN, ITGA1, P3H4, GIMAP7, FKBP10, SGCG, EFCAB14, EPS8L2, MEF2C, MSANTD3, FOXC1, CD68, CD200, AOPEP, DNAJC8, PLEKHO2, FOLR1, ST13, KLF5, DAD1, CHD7, RNF5, MORF4L1, ADAMTS2, IRX5, GADD45A, DDX41, YBX3, PTK2, DICER1, TNS1, INTS6, HIC1, PLSCR4, COA6, OTUD1, PLD3, CTSZ, DSTN, MXI1, SH3BP5, FXYD6, PPIB, SELENOK, GUCY1A1, CMIP, GAPDH, SERPINE1, TGIF1, CDC42EP3, TUBA1B, RPL4, H2AC25, GYPC, NOTCH4, FLNA, TPBG, DKK3, PLTP, MYL12B, C1orf198, TXNIP, HSP90AA1, ELOVL5, MDK, RRBP1, HMGB3, SFRP2, TM9SF3, PLK2, MMP23B, CNIH1, WIF1, SYF2, PLXND1, CLMN, TMEM256, ROBO4, BAZ2A, CYBRD1, TOMM7, DNAJB6, CCDC102B, CLEC14A, GOLM1, INHBA, STMN1, CHADL, NR4A1, STAB1, SOD2, PIP4P2, KLF10, EMILIN1, PMP22, PROCR, RAC3, THBS3, RGS10, CBFB, WDR54, RPL22L1, GSTO1, LAMP2, LGALS3, UPP1, RHOJ, CLMP, CIRBP, CRELD2, MIMS1, ADAR, HCLS1, DNAJB4, SGIP1, FAM114A1, VWA1, EMP2, SMOC1, RGS3, NUCB2, CARHSP1, RTL8C, HOMER3, MEPE, CXCL12, HNMT, RNMT, H3-3A, SCP2, FAM162B, SEMA6B, ADK, GLIPR2, HIGD1B, KDELR2, ITGAV, RASL12, ORAI3, HNRNPAB, ADGRG1, VAMP5, HERC1, TPM3, TSPYL1, NFE2L2, GPX4, TIMP3, MRPL54, HNRNPA0, SH3RF1, PPP1R14B, ADIRF, SNX2, SLC12A2, MPZL1, NECTIN2, FKBP5, ANKH, SERPINI1, MGST2, KNOP1, FKBP11, GAS6, UBALD2, CD276, PPP3CA, JTB, LAMTOR4, FRMD4A, FLI1, MPRIP, RALA, TBX2, PTGFRN, SNX9, OCIAD2, SNRK, LPL, VASP, NRP1, SULF2, CTTN, CKB, CCDC3, SERPINB1, SEC61A1, TENT5A, EPHX1, SPRY4, MGAT1, RAB32, MAP3K20, ZEB2, PFKP, CTSA, SMIM3, LIMCH1, COX7B, COX6A2, DYNC1H1, PPP1R12A, PDCD6, PTX3, GABRD, CD300A, ODAD3, SNCG, VAT1, ARHGEF17, SLC27A3, MYLK, FILIP1L, FABP4, IPO11, FAM13A, PPP1R15A, UQCC5, ADISSP, UACA, TMEM50A, AKR1C3, SERTAD1, ANKRD12, ARPC3, PRDX2, COL9A3, CYYR1, MAGED2, GPX7, CAVIN2, H4C3, CRYAB, DOK1, JUN, MPZL2, SHANK3, CENPX, SOST, SELENOF, PLVAP, SNORC, CSNK2B, CYSTM1, PKIG, SERTAD4, ATP2B1, DUSP6, IFT20, INSIG2, SLC9D1, EFEMP2, PEA15, SMS, HSPE1, IKBIP, RAC2, SAT1, PDE4DIP, DEPP1, CDH5, GJA4, EPYC, CLK3, SIGIRR, RBP7, POMP, NOTCH1, ADAMTS1, GLS, MAFB, TCEA3, MGLL, TNFAIP6, TAF1D, AP2S1, FGGY, TMED3, ISYNA1, CSRNP1, HSP90B1, ISOC2, CEBPZ, EIF4G2, ANKRD35, MAP2K1, BTG1, SGCE, EIF3E, IFI44L, ENPEP, PTPRN2, COL5A3, CERCAM, SEMA5A, CAV2, ADAM15, ENPP2, HEG1, LY6E, RAPGEF5, FBXO2, DBI, HNRNPM, DSEL, BNIP3L, FGF7, CARD16, NUCB1, LUZP1, CDC42SE1, CIAO2B, SNRPN, MRC2, NDUFB1, HSPA12B, PRXL2A, SLC16A8, NXPH4, GLRX, TCF4, COL9A1, EPDR1, GPRC5C, ANP32B, PLS3, BAX, PON2, NENF, SARAF, VIM, VDAC2, RIN2, CNIH4, IL1R1, S100A1, AP2M1, YES1, SERF2, SFT2D1, CCDC80, ARRDC3, RNASE4, SEC24D, HLA-DPB1, IFI27L2, PSMA4, TMEM106C, TRIOBP, SELENON, IBSP, APOLD1, AK2, CCT6A, FRMD4B, SMIM29, LYL1, JAM2, ADAM12, ADAMTS5, IRF2BP2, MDFI, SAP18, OST4, ITPRIP, RASD1, CAPG, PRKG1, FZD4, ARG2, C1QTNF6, EBF1, TSPAN15, TACSTD2, RASL11B, PLPP3, GNG2, PRDX1, FBLIM1, NT5DC2, ICAM1, TSPAN14, SGCB, CNBP, LMO2, EHD2, SCARA3, SP100, EPHB4, LTAP1, ZNF395, FABP3, PPP1R3C, RGS2, KLF2, NCOA7, FHL2, SLX9, SMIM26, PYCR1, HMOX1, DHPS, ATP6V1G1, ATP6V1F, APP, ALDOA, SMAGP, OPTN, CLEC11A, HEBP1, NEU1, CD47, FTH1, EGR2, CALCRL, NR1D1, NDNF, MAD1L1

Column: 42003_2024_5790_MOESM6_ESM.xlsx-9_subclusters_Stro-gene
Genes (1094): COL8A2, PELI1, COL9A2, STAB1, RPL15, HNRNPM, DAD1, POMP, SAT1, NECTIN2, COL14A1, CIRSR, ATG101, YBX3, PPP1R15A, ARHGAP42, ABI3BP, SPHK1, SOST, FGFR2, BMP8B, INHBA, TMEM255B, GJC1, SCARA3, FHL3, FLT1, ATP6V1F, ATP6V0E1, HERC1, ATP6V1G1, PLS3, OAZ1, MDFI, IPO11, COTL1, SLC9D1, SAP18, HSPD1, FBXO2, PDE4DIP, NPDC1, CD93, CLDN5, PTTG1IP, EIF3K, AKR1C3, LRRFIP1, SH2D3C, TRPS1, CTSD, SERTAD1, SNRPN, FAM3C, BACH1, BEND5, LOXL3, GSN, IVNS1ABP, HYAL2, SGIP1, SEC31A, RTN4, MRC2, CD9, NTAN1, DOCK6, TAF1D, TMEM50A, GADD45A, ACTN4, ZNF292, RASSF7, C19orf53, CTSB, MDK, MFAP5, TLE1, ACVRL1, AVPI1, MPZL2, HSPA12B, ADIRF, TLE5, EIF4EBP1, CTSL, PCDH17, SLC25A6, COL9A1, CA9, SEMA6B, PELO, PARK7, EGFL7, APOE, SMIM5, NFATC2, INSIG1, ISLR, ENY2, NFE2L2, IGFBP5, RNF181, GRB10, SBDS, SERPINA1, FDX1, PSMB9, INTS6, JMJD1C, TLE4, CYTH1, HPCAL1, CCDC85B, DDX41, PLEKHO2, GIMAP4, TPI1, CA2, NOTCH1, PDGFD, FSCN1, PRKG1, FKBP7, CLIC3, ST13, EPB41L1, NDUFB4, TENT5A, DNAJB4, ZFP36L1, FOLR1, PPP1R12A, UBALD2, SFPQ, POLR2H, A4GALT, GOLM2, PALMD, GSTO1, COX6C, GPM6B, TUBA4A, ABCC9, SMOC1, ZHX1, CIRBP, FOXC2, CREB3L2, COL2A1, CD44, SEMA3F, EXTL2, AKAP9, KMT2E, IL1R1, SEC61B, P3H4, FOXO3, CARHSP1, MAP3K20, MALL, RAB13, RPL22L1, FKBP9, REV3L, PPP3CA, CTNNAL1, CHMP4C, SELENOP, CD47, MAD1L1, BTG1, NR1D1, SLC16A8, FAM162B, PDGFA, CHADL, CYBRD1, CRYAB, AK4, OBSL1, N4BP3, EPS8, LUZP1, SMCO4, GNAI2, PDLIM2, EIF3H, VCAN, SRSF6, PRKCH, HMGB3, BCAS2, VAMP5, SMIM3, SNX9, FNDC4, HNMT, SLC27A3, BMP2, FLI1, UACA, RNF5, RNMT, DICER1, ATP6AP2, BAX, FKBP11, SSC5D, EBF1, ADAMTS5, SELENOM, GPI, ARG2, LAMP1, TGFA, CAMTA1, CLMN, SLC3A2, GSTP1, GYPC, TF, DNAJB6, MEAF6, PIM1, CD68, CD55, NFKBIA, HIGD1B, PPP1R14A, PEA15, ERO1A, HCLS1, NUDT4, WDFY2, SLPI, NCAM1, PIP4P2, SNX2, ANO1, FOXC1, ARL4A, CRELD2, SLX9, LIFR, KDR, TRMT112, MEPE, EMP2, STK17A, IFI27L2, SNX4, BMP4, DEPP1, MAF, HDAC1, RGS16, HOMER3, WIF1, NDUFS6, PLD3, FABP3, PAPSS1, ITGA7, PABPC1, TACC1, LHFPL6, MFAP4, CDK18, INTU, EPYC, GRPEL2, ADAR, ODF2L, PRDX1, PLXDC1, LPL, ZFAND5, SNX6, SELENOW, ZNHIT1, APP, KANK3, PLAUR, TMEM167A, STC1, GLUL, FHL1, HSD11B2, SH3BGRL, P4HA2, SOD2, ZBTB16, RGS3, BID, RTL8C, DIPK2B, TIMP3, SELENOK, PAPSS2, GNG5, APLP2, HSBP1L1, FRMD4A, ENPP1, RASL11B, CLMP, NFIX, MYCT1, ATP2B1, SP100, ADGRL4, OAZ2, PPM1F, F3, ANP32B, CSRNP1, C1orf122, PHOSPHO1, RCN3, PLPP3, AP2M1, EIF4G2, HHEX, SRPX, GPAA1, PGAM1, CENPX, PDLIM7, ERLEC1, ETS1, TM4SF18, SMIM29, RAMP2, MMP23B, RABAC1, HSP90B1, CYB5R3, LDB2, UBE2E3, CDC42EP3, DNAJC8, SVIP, GPX3, NDFIP1, NUCB2, FNDC1, TUBB2B, ZFP36L2, UBE2B, TBCD, EDNRA, MEF2C, AK1, SPINT2, VWA1, JUP, PTGFRN, RHOJ, SDC2, MORF4L1, HSP90AA1, HSD17B11, SPARC, OS9, GIMAP7, STRAP, ARHGEF2, PLAAT3, ADAMTS9, PLAT, PRXL2A, CXCL12, KNOP1, CXCR4, SPPL2A, APOD, TTC28, MARVELD1, NDUFB1, TGFBR1, THEMIS2, SQSTM1, PLA2G2A, ENTPD1, MYL12B, EVI2A, HIC1, GPRC5C, TMEM98, ADAMTS2, RALA, DRAP1, LRRC15, JAM3, SLC2A3, TUBA1B, MSANTD3, COL10A1, ADCY4, GPX4, PDGFB, FHL2, PPP1R14B, APLN, PTPRB, COX6A2, ATP6V1D, CERCAM, CAPG, IFI44L, ITGA1, MAGED2, IRX6, SOX17, VIM, ELK3, P4HB, COA6, RASL12, EIF1, ENPEP, GBE1, S100A1, EIF3E, DOCK9, YIF1A, MRPL54, BST2, NME4, CCDC59, SPTBN1, ITGA10, SH3RF1, TCIM, H1-2, TIMP1, PTN, IFNGR1, NOL7, EGFL6, DBI, DHRS7, CCT6A, PPFIBP1, SMDT1, SNORC, SERF2, ELOVL5, LMAN1, CD200, OCIAD2, CSRP1, CTSZ, TLNRD1, HEY2, SRSF5, FGF7, DDIT4, ADGRG1, ISYNA1, CARD16, ISG20, ANKH, MYL12A, GLS, SIGIRR, STK38L, CTSA, RPF2, BGLAP, COX5B, SRSF3, SLC38A2, TCF4, ANKRD35, ITGAV, UGCG, CDC42SE1, ID4, LXN, MMP13, CCDC102B, SNRK, B4GALT1, NGEF, SRGN, GJA4, NOL4L, VASH1, H1-0, SPRY4, SNAPC1, EIF3I, FAM174C, KCNJ8, LGALS3, CITED2, ACTG1, CIMIP2B, PLAU, CA12, MAGI1, LITAF, CCND2, FGFR1, ARPC5, SHANK3, FBN1, MXI1, MAGED1, PLOD2, TMED2, B3GNT2, ATP2B4, EGLN3, SERTAD4, CMPK1, PTK2, PROCR, MAP2K1, IRF2BP2, LRRC28, MEF2A, ASAH1, AKAP12, GBP2, ABL2, C1QTNF6, GUCY1A1, ANKRD28, MTSS1, TIPE1, DPY30, VASP, TMEM176B, SLC12A2, PTPRE, LBH, UNC5B, MCRIP2, VAT1, ARHGEF17, GARRE1, RGS2, ANXA5, LAMTOR5, SULF2, ADGRA2, POLR2I, TIE1, FABP4, COX4I2, PRDX2, C1orf56, ENPP2, PPP1CB, LGALS9, SERPINE2, SSR1, ROBO4, HSPG2, NT5DC2, SLC25A37, CDKN1A, ICAM1, RNF152, H4C3, TOMM7, PPDPF, HADH, YWHAQ, MMP3, COL1A1, PMP22, MGLL, MIDEAS, F13A1, MAP3K11, KDELR2, CLIC1, EMILIN1, CLEC11A, CLU, RBP7, PLP2, DAP, SCIN, NEU1, SLC14A1, PLTP, FBLN7, P4HA1, DLL4, PECAM1, OST4, TMEM14A, CDH11, WTAP, ALDOC, HSPA8, CEBPB, SH3BP5, DCBLD2, COL16A1, FAM20C, SFT2D1, RAPGEF5, PDGFRA, LMCD1, ADAMTS1, DUSP6, SMAGP, GPX7, JAM2, TPBG, CAV2, RPL4, CTTN, INSR, MORF4L2, MPRIP, JAK1, PLK2, CD300A, NQO1, LY96, PSMA4, P3H3, CCNL2, CNFN, RHBDL2, ZNF395, FKBP5, SELENOF, OPTN, KLF5, SLC2A1, LRP10, DNASE1L3, TSPAN15, COL5A1, CYSTM1, RGS5, COPZ1, JTB, HLA-DPB1, TNS1, CREB3L1, PSMB8, MSN, CNIH1, IFITM5, WFDC1, RCN1, EPHX1, ATP1B3, LTAP1, PDLIM5, PON2, TM9SF2, NOTCH4, VWF, CD276, MPZL1, PLIN2, SLC38A5, TEAD4, CKB, XYLT1, SLC16A3, CARD8, ATP1B1, UPP1, POLR1D, A2M, SDC4, PFKP, FXYD6, ITGA6, EMCN, EGR2, SLC25A5, TSPYL1, RNF114, FLNA, STC2, COL5A3, RARG, C1orf21, IKBIP, PGM1, HECW2, SLC20A1, CDK4, ADK, FTL, IBSP, TGFB3, CPEB4, CPXM2, CNN2, CTNNB1, PCDH12, TACSTD2, UTRN, RGS10, C1orf198, CIB1, LAPTM4A, HMGA1, FAM107B, IRX5, BHLHE40, CFH, KLF2, SMIM26, MMRN2, PHC2, HNRNPA0, HCFC1R1, KLF9, CSTA, NRP1, TBCA, LDHB, NFIB, YTHDC1, RSL1D1, NR2F2, TPT1, CD164, HEBP1, IFI16, THBD, CD34, LY6E, RNF7, EZR, MRPS6, TBX2, SGCE, BAZ2A, FN1, EMID1, DPYSL3, SPATS2L, CHD7, SLC40A1, UAP1, RASD1, STEAP4, GLRX5, TNFAIP6, MAFB, HGF, HMOX1, TPM3, IRX3, TGFB1I1, EPDR1, COQ10B, DYNC1H1, LMO2, CAMK2N1, SERPINI1, FGGY, DYNLL1, TGFBI, MIMS1, S1PR1, SOX4, HNRNPAB, ZEB2, ANKRD12, MARCKSL1, ID2, SDF4, LAMP2, HIF1A, RPL36AL, RAMP1, NDNF, MCL1, YWHAZ, KIAA1217, CAVIN2, SELENBP1, SEC24D, LIMCH1, TSPAN14, GABRD, PLEKHA5, ANKRD37, APOLD1, COL5A2, CHMP1B, SSR3, GABARAPL2, COPS9, SDCBP, CCDC80, TM9SF3, TNFRSF18, TRIOBP, AOPEP, DOK1, HAPLN1, TPD52L1, ADAM15, NAPA, SPON1, ITGB2, ANGPTL2, CLK3, FNBP1L, SCARF1, TTC3, NEDD9, ODAD3, LRP1, BNIP3L, ITPRIP, DLX5, NAA50, BRI3, LTBP2, LAMTOR2, MYL6, ICAM2, FBLN1, PRKAR1A, STN1, IL3RA, TMOD3, NR4A1, HSPH1, MAP4K4, NDUFS4, UROS, IRF1, DKK3, EPS8L2, RAMP3, CDH13, MMP9, HSPA5, PLSCR4, SOX18, ADAM12, DSTN, EFNB2, FRMD8, TMEM205, SFRP2, EIF1B, H2AC25, ITGA5, IFI44, PLN, TM4SF1, TBC1D1, HDAC5, MGAT1, PDLIM4, CTSC, CSNK2B, KLF10, HEG1, LSM7, FTH1, CHPF, HSPE1, SGCB, MYO1B, GAS6, MGST2, CNBP, OTUD1, RASGRP3, RAC2, CDH5, FAM13A, RPS27L, PLVAP, SGCG, TMEM256, NINJ1, SEC61A1, PDCD6, UBE2Q2, CHST3, FAP, ERRFI1, EMP3, GUCY1B1, CDH15, CD248, SEC14L1, CALCRL, TXNIP, FKBP10, WDR54, TNFRSF14, PDCD4, DDX18, PNP, DAPK2, FZD1, LIMS2, DNAJA1, DYNC1I2, FBLIM1, HLA-F, ABHD2, C5orf24, SIRAL2, PYURF, ANGPTL4, CHAD, SCP2, LIMS1, DPCD, ADISSP, PRR13, NRP2, PLXNA2, GADD45G, CLEC14A, SYF2, HAPLN3, TSHZ2, CEMIP2, TMEM106C, SERBP1, LYN, GIMAP1, H3-3A, SLK, A1BG, CKAP4, PYCR1, BHLHE41, NFIL3, SLC44A1, STMN1, GOLM1, TMED3, DDIT4L, ESD, YES1, CYYR1, LYL1, HEXB, ALDOA, RIN2, RIPOR2, APPL1, EHD2, MYLK, RPS19BP1, CNIH4, PDE8A, AK2, EFCAB14, RAC3, OSTC, ANG, EFEMP2, AFAP1L1, PPIB, MCHR1, WDR1, TIMP2, SSPN, FRMD4B, RRBP1, ORAI3, CMIP, FOSB, DLC1, ASAP2, EPHB4, ECSCR, VDAC2, CIAO2B, P4HA3, FSTL1, COPS8, DHPS, SMS, COX7B, RNASE4, PPP1R3C, STEAP3, FRMD6, LAMB1, LMO4, NCOA7, GLIPR2, CYP1B1, CADM1, CBFB, SARAF, FAM114A1, ATP5MC2, MTFP1, INHBB, FILIP1L, TGIF1, DOK5, DDX5, COL22A1, NXPH4, UQCC5, CEBPZ, LOXL4, ARPC3, ESPN, OAT, COL11A1, ST3GAL4, IGFBP3, THBS3, ID3, SELENOS, PLEC, RERG, ECM2, TSC22D4, GPX8, UBE2L6, S100A13, ADAMTS12, TUBB4B, ITGB5, NUDT1, PLXND1, TP53I11, MT-ND2, GAPDH, ARF6, GAS1, COL9A3, GRN, ARRDC3, DAB2, SERPINB1, RNASE1, NUCB1, TCEA3, SRSF2, COXFA4, INSIG2, SLC29A1, CCDC3, ABI3, JAG1, CFD, RCAN1, JUN, SNCG, COXFA4L2, AP2S1, PODXL, LAMTOR4, P3H1, FZD4, CDC42, PKIG, H3-3B, SDC1, PTX3, IFT20, DARS1, CNMD, SEMA5A, GLRX, PTGDS, ISOC2, ALPL, PTPRN2, FOXP1, GNG2, VAMP2, NENF, FRZB, SELENON, SERPINE1, DSEL, TAX1BP3, CPXM1, RAB32

Column: 42003_2024_5790_MOESM6_ESM.xlsx-10_suclusters_Leuk-Unnamed_0
Genes (1162): FCGR2B, TNF, COX7A1, ATP5MG, BTG2, SOX9, PLAC9, GPR34, HEBP1, PCSK1N, GAS6, LETMD1, SPTSSA, ATP6V1E1, IL32, MLXIP, BCL2A1, COX7C, MRPS15, BOLA3, TACC1, ERO1A, SLC25A4, PODNL1, MYO1C, FKBP10, NUDT2, CD8A, MT-ATP6, MTX1, CLEC2D, SLC4A2, VASH1, DHX15, ITM2C, URM1, CXCR4, CD14, CSF1R, RPLP2, CTSZ, SEC14L1, MDH2, CCL4L2, PARM1, GZMK, GPI, ANGPTL2, PGAM1, CRYAB, MAP2K7, VDAC2, CENPX, MED21, JDP2, CXCL8, MRPL15, HMG20B, TMEM91, FERMT3, SLC2A1, RPL24, REXO2, ADAP2, DPP3, LAT2, IDH2, C5AR1, BNIP3, GPX8, F2R, TUBGCP2, C1QB, MACROH2A1, YIPF2, DAB2, PELI1, HSPG2, FMOD, MAGED1, PTPRC, G0S2, AKAP6, SGCB, B2M, PRXL2A, RORA, ATXN3, LEPROTL1, ARL6IP5, HAGHL, ESRRA, APOC1, PLAU, AIG1, DPP4, COL5A2, WTAP, PHB2, CD33, SKIC3, PRSS23, A1BG, ATG14, H3-3A, HLA-A, TXN2, SLC2A3, HLA-DQA2, TTYH3, OGFRL1, ID4, ENO1, SARAF, MRPL40, KLF6, NNT, PLTP, SLC37A2, EVL, AKR7A2, LRRFIP2, NCOR2, MRPL36, NFATC2, SOCS3, PLIN2, MT-CO3, HDDC2, TTC3, TNN, C1QA, CYTIP, GZMA, COL1A1, SIRPA, ATP6AP2, TNNT3, TMEM263, AKR1B1, CDK5, OAZ2, MT1E, OLR1, COL12A1, PIM3, EEF1B2, COL9A3, GTF2F2, HK2, COX5B, RAB13, CCL20, CD81, DENND2D, NFKBID, COL2A1, HLA-DMB, NUMB, KDELR2, SLC9B2, PRRX1, TMIGD3, FAM20C, ISCA1, GALNT2, MRPL12, GNL3, OSCAR, SERPINH1, FERMT2, PLXND1, COX5A, NRP2, COX7A2, PRPSAP2, SOX4, CDO1, HLA-DRB1, DCAF13, RNLS, ACSL1, PLD3, SNX10, ABCA1, COL27A1, GNPTAB, ZNF467, CKAP4, TMEM140, TMEM14A, MOCS2, SPRING1, CST3, GRHPR, TM4SF1, MAGED2, SERPINB9, RBFOX2, CTSS, NDUFS8, KDELR3, CDKN1A, NME4, MLLT11, GRN, SPINT1, EMP2, H3-3B, RCN3, NDUFB5, SGK1, PFKFB3, NFIX, NKG7, CD96, CSF2RA, MRPL57, RGS3, COL9A1, PSAP, CD2, C5orf15, CAVIN1, FAM114A1, FGFBP2, NDUFA7, STC1, TMEM45A, TGFBI, TPI1, GOT1, ADSS2, IFNGR2, PABPC4, ACP5, ATP6V1C1, LTB, CCT4, MIDN, IL4I1, MAFG, NDUFS3, BDH1, GLB1, SRI, CREG2, LSM12, SELENOM, PRNP, CLN8, PLAUR, COX4I1, RAI14, CARHSP1, PAGE2B, RPL38, MARCKS, KIDINS220, STAB1, ETFA, ATP1B3, RICTOR, LDHA, APEX1, COXFA4L3, SH2B3, CTSD, PRELP, MLST8, ALKBH7, RNF149, VASN, CBLB, TRIM47, GABARAP, OGN, TK2, TLR2, EIF4E, ADK, TNFRSF11B, IL7R, MYO1D, CORO1A, VMA22, SERPINE2, HCST, PTMA, RNASE1, CD163, MDK, PTN, A2M, AEBP1, VKORC1, TDRD3, THBD, EIF3D, ALDOA, RUNX1, RCN1, MRPS33, ATP5MC2, DGLUCY, RETREG1, MAD1L1, COL11A1, TOMM7, RPS27L, IRF8, NSMCE1, RASGEF1B, NRIP3, ZFHX3, VCAN, MFSD1, MLX, WDFY1, SAT1, MDFI, UBTD1, RGCC, APP, DDR2, BCL7C, ATP2A2, ACAA1, HTRA1, APOBEC3G, GZMH, MRPL41, MT-CYB, CAV2, CCL4, COXFA4L2, RHOB, AFF4, EI24, FGL2, ZDHHC4, ATP5F1C, NDUFS2, LASP1, SDC4, CXXC5, STK17A, NDUFA9, CKLF, MT-ND2, ARL2, RPL36AL, AP2A2, ESYT3, STC2, ATP6V1D, POLR2M, MYDGF, NDRG1, ITGB1BP1, ZFP36L2, HYAL1, NRN1, C1QTNF3, PALLD, SUCLG2, RFTN2, DNAJC4, SLC16A7, EML4, RCN2, EIF3E, ATF5, UXS1, FRAT2, IL1RN, COXFA4, LITAF, PMP22, SNAI2, FKBP9, DUSP6, GADD45B, MS4A4A, MXRA8, TYMP, TMBIM4, SRSF7, CD37, ARV1, CPVL, LOX, PFDN4, GMPR2, SDC1, MGST2, PERP, POLD4, NR4A2, PTPN14, NLRP3, DDA1, HLA-DMA, IFITM3, SKAP2, SLC16A10, TPM2, DAP, SLPI, FTL, CRIP1, MITF, OTUD1, SDCBP, TIMM13, BLVRB, APOBEC3C, SIGLEC15, MT-ND3, MT-ND5, LCK, SLC25A11, PTPRJ, RNASET2, AK5, ATP5F1D, CPE, MPEG1, DSE, RNF130, MSI2, COL9A2, CCT3, ANXA2, PPP1R14B, NET1, PIGT, SH3BP2, RPL34, MIA, RHOF, CD247, MMP2, FOSB, CD3G, FBL, SKAP1, SPON2, MPST, TNC, IGFBP3, ATP5MC1, ID1, POSTN, RHOD, GBGT1, SCRG1, KLF4, AP1B1, PDE4B, MXI1, ABL2, TIGIT, HLA-C, KIAA0040, EMP1, NR4A1, TUBA4A, CACNA2D4, SDS, CLEC7A, HLA-DQA1, IL6, SMARCA4, MS4A7, PRF1, TNS1, HTRA3, CTHRC1, RPL17, FXYD6, ADI1, ATP5PB, KLRB1, HSPA6, LSP1, HSPA1B, MAP1B, SYCE1L, LYST, ISLR, SLC25A5, S100A1, IARS1, ECI1, GOLM1, PTPN12, HBEGF, NFKBIZ, VSIG4, COPS8, PHETA1, MT1M, MGMT, RPS12, CARMIL1, CAPN2, BLVRA, PTPMT1, YWHAH, NDUFV1, LGALS1, YBX3, S100A11, SEMA4D, HAPLN1, ZFYVE21, ACER3, CALHM2, ADAM8, MGLL, CD83, ARPC1B, SLC39A14, ZC3H8, COX7B, TCIRG1, ZNF385A, HNRNPA1L3, PPP1R7, MT-ND1, PYCR1, FNBP1L, LAIR1, MATN3, ASAH1, ATP5F1A, ZNF581, EIF4EBP1, FYN, FHL2, TMED1, RPL21, TMEM98, TNNT1, BTBD10, SLC39A1, PPP1R15A, CALD1, RHOQ, PRR13, PLAAT4, ATOX1, PTPN22, MVP, CCN1, PSMB5, OLFML3, LCP2, OXCT1, FHL3, NFKB1, GLUL, FLII, YWHAQ, CHCHD3, INSIG1, SLC39A8, RHOH, GPR65, TIMP1, STRIP2, NT5E, FCGR2A, ATP5F1B, CNIH4, N4BP2, CPM, TREM2, ENAH, PFN2, SYNE2, NCOA4, PFKP, PHACTR1, PRDX3, COQ8A, CTSK, GPNMB, TKT, HLA-DQB1, SLC43A2, IFT22, HSPE1, CYC1, EFEMP2, PA2G4, TIMM50, CFL1, CTSL, ATP5ME, RGS1, IL2RG, CCRL2, BGN, PDGFB, CYTH4, BATF, PSMC6, GUCD1, IRF1, UBAC1, STX8, TPM1, TAF7, CXCL1, IL6ST, MAP1A, CEBPB, SETD9, GNG2, ICAM1, LTBP4, GPR137B, FSTL1, EVI2A, QKI, NUCB2, ATP6V0D2, ABHD2, MGP, IFI6, CAV1, RGS10, CCT5, EBP, RPS24, DUSP14, RTN4, CUTA, COL3A1, UQCRC2, MLF2, CISD3, DNM3, EOGT, SLAMF9, SLC2A5, PTPRE, SUCLG1, TATDN1, ARPC5, EGLN3, P4HB, RSRP1, MEF2C, ATP6V0D1, CKB, ITGA2, THOP1, AOPEP, SRPX, CSNK2A1, TRIB1, CD69, NAMPT, C1QBP, CHMP1B, NFKBIA, PLEK, CALCOCO1, HIF1A, DDAH2, RBM47, GIMAP4, FBP1, MERTK, CD52, ARPC5L, LOXL2, PEMT, LPAR6, C1QC, MAST4, MATN2, KCTD12, TNFAIP2, RILP, NDUFV3, DLD, TMEM255B, GPR84, ACAP1, COMMD3, TMEM147, SND1, SELENOP, FN1, HLA-DPB1, NDUFA6, DUSP1, NUPR1, EHD2, MBOAT7, CRIP2, MRPS30, SPOCK2, HILPDA, ERG28, CCL3L1, PREX1, HLA-B, EIF4A2, CST7, STRADB, GPC1, FPR1, IGFBP6, KGD4, UQCR11, ATP2B4, CD55, DNAJB6, PTTG1, CLEC5A, DSTN, DNAJA1, RMDN1, NCF2, PDLIM5, ARHGDIB, CD74, NDRG4, PHLDA3, TIAM1, NAA10, LHFPL6, ZNF267, MAP1LC3A, PTPA, CEBPG, XPOT, FAM180A, DHTKD1, MYO1B, CTSW, EIF3F, CTNNB1, COPS5, RALA, ZFP36, PTGES2, ID2, CD3E, TENT2, ARL8B, HSPA9, SNRPE, GJA1, CD276, FKBP14, CD48, PPP3CA, TWF2, SPIN1, GNA13, TNFRSF11A, MAP3K8, INHBA, OCSTAMP, PTGES, HSPA1A, RPL13, GLRX3, LY96, TXNDC17, RAC1, MAP2K3, TENT5C, DOK2, MNDA, GZMM, MRPL3, SMIM7, RPL28, HSPB2, TM9SF2, CXCL3, GOLIM4, EGR1, ECH1, UAP1, NDUFB2, CUL5, MIF, SRP9, NOP53, HSD3B7, TTC39C, TRPV2, COL1A2, CD109, BMP2, COL15A1, RILPL2, COMP, RAB34, RHBDF2, RAB38, CXCL2, CLEC3A, CD93, NDUFAF2, IL1B, SOD2, ORAI3, RPP25, CTSB, STAP2, GAPDH, ITM2B, LIMD2, COL6A1, TYROBP, ATP6V1B2, STX11, SRD5A1, KRT10, NNMT, RASD1, SLC39A13, CLDND1, YIF1A, SHFL, REPIN1, GHITM, ZFAND1, CHPF, FCGRT, ATP1A1, SPATS2, LSM3, H1-0, ACTN2, KDM6B, ZFAND5, MS4A6A, FNIP2, TMEM167A, ITGB3, FAM3C, PBDC1, ZEB2, DRAM1, PAGE2, SH2D1A, WFDC2, MYO10, HSPA8, RNPS1, SHTN1, TM4SF19, CADM1, CD7, MDFIC, ATP6V0E1, ADM, ENO2, LST1, SPR, ANG, MRPL11, AKAP13, P4HA1, FOLR2, COL18A1, SLCO2B1, CCN2, LGMN, RIOX2, STK4, S100A6, TPGS2, IGFBP5, CALM3, SPP1, IER3, IMMP2L, TSPAN15, MRPS2, PACC1, MCL1, BACE2, CNOT12, SRSF2, CSPG4, NDFIP2, OXA1L, IDH3G, SLC25A3, NOL3, ARL13B, TUBB2B, ANKH, COL11A2, ZFR, ITM2A, ITGAV, ETS2, FNBP1, ARPC3, DKK3, TPGS1, HPRT1, DLG1, XKR8, PRADC1, USP53, AQP1, JUNB, CCL3, JAGN1, CTNNBIP1, CDC42SE2, MRPL50, H2AC6, PRDX6, ABT1, CLMP, JPT1, NFE2L2, BBLN, UBB, FH, SCOC, HYAL2, ATP6AP1, DYRK4, TIMP3, ITGA10, B3GNT5, RAB31, TMEM51, TNFAIP3, FCER1G, PILRA, AK1, HLA-DPA1, SLC6A8, PMPCB, PRDX4, TRAP1, REL, AXL, MID1IP1, ATP5MC3, IGFBP7, P4HA2, BTG1, PTGS2, PDHA1, TMEM47, MT-ND4L, ATP6V0B, ACAT1, C11orf96, ACSL4, SRSF5, C2, OSTC, RGS19, TOMM22, PCOLCE, FGFR1, PTRHD1, LYZ, MATK, NFATC1, DOCK5, TNNI2, ANGPTL4, FCGR1A, ACO2, RPS29, CFL2, BEX3, CERS2, CYRIA, CEBPD, RALGDS, TMEM9B, OSM, PLD1, TMEM9, IRF2BP2, SUPT3H, GATM, ACAN, SLC29A1, NFKBIL1, ECHS1, TMEM176B, CD320, ARHGAP10, SOX8, COL5A1, HSPB7, CD84, ORAI1, POLD2, H1-10, LYPLA1, PNRC1, CHCHD10, CALU, LYN, CNMD, HIGD2A, EXT1, ATP6V1A, UQCRC1, AGL, RPL3, MAFB, LY86, DUSP2, SDCCAG8, DLX5, PSMD3, SLC25A13, SPHK1, SOD3, PBXIP1, ZFP36L1, PRCP, FBXW5, SBSPON, HLA-DRA, TIMM9, NDUFA1, DEF8, HMGB1, ATP5PO, EFNA1, ISOC2, TOP1, XPR1, CYBB, PTGER2, RPS15, MED10, EEIG1, PKM, UGP2, CCL5, SCARF1, CCL2, CDC42EP5, MT-CO1, COL4A2, SLC44A2, SDR39U1, C15orf61, MXD1, IGBP1, DDX5, BCAR1, SLC30A9, UBA2, MRPS34, CILP2, ENPP1, IBTK, CD3D, CA2, MEST, GADD45A, NME3, MSR1, CD27, OXR1, VPS26B, IL10, BNIP3L, PHPT1, EDIL3, FBXO2, PPP1R15B, RPS17, PDHB, CRABP2, ATL3, MFGE8, COX8A, HSD17B8, CFLAR, PRDX2, NIPA1, WSB1, RUFY4, TTYH2, SCFD1, ELL2, WWP2, CXCL16, KYNU, HLA-E, SPNS2, ARLN, LBH, SRGN, DGKZ, ATP6V1G1, F5, PLBD1, GNS, FAM162A, LYAR, FAU, CNN3, MPG, MYL9, CPEB4, TPBG, PCOLCE2, TREM1, FAIM, BABAM2, SRC, MRPL37, NR4A3, DCN, HERPUD1, IARS2, PGF, NARS1, COL6A3, IL18, GPR183, SLC40A1, PKIG, TUBA1A, LY6E, PICK1, ACTN1, S100P, ACTN4, MMP9, MYL6, CXCL14, MRPL44, PPP2R1A, EXT2, LGALS3, S100A13, GIMAP7, ARFGEF3, MRPL23, MAFF, NDUFA10, MRPL43, MRPL4
